Source: Rummagene, which extracts columns of genes from supplementary tables. Genes are given as human symbols even where the study used another organism, and not in the table's order.

Genes (5): BGLAP CDKN2A RUNX2 SPP1 TP53
Column: dddt-18-2103.nxml-Table_1-Genes

Paper: PMC11177868
